Paper: PMC8806448
Source: Rummagene, which extracts columns of genes from supplementary tables. Genes are given as human symbols even where the study used another organism, and not in the table's order.

Column: KBIE_12_1973862.nxml--Name
Caption: role in treating NS with tetrandrine. The details of these targets are shown in **Table 1**  The main targets of tetrandrine in the treatment of nephrotic syndrome (NS)PARP1PCK1PDE5APIK3CGPLAUPRKACAPSAPRAC1RARGRBP4RENRXRASELESRCSTAT1THRBTTRVDRXIAPZAP70
Genes (22): CASP1 APRT BCL2L1 CRAT EGFR CFB CTSK BRAF AKT1 CDK7 CASP3 CDK2 BHMT CHIT1 CTSB CTNNA1 ANXA5 ABO ALB BACE1 CCNA2 BTK

Column: KBIE_12_1973862.nxml--Name_1
Genes (22): GLO1 GP1BA IL2 JAK2 HRAS ESR1 HEXB ELANE GSTM1 ITGAL HSD11B1 HMGCR GSTP1 HSP90AA1 HPGDS G6PD GRB2 IGF1 GSR HPRT1 FDPS INSR

Column: KBIE_12_1973862.nxml--Name_2
Genes (22): LCN2 NR3C1 KIT KAT2B MDM2 MIF MAPK14 MMP3 OTC MMP12 MAPK8 NOS3 LTA4H KDR LCK MMP9 MAN1B1 MME LYZ MET JAK3 PADI4

Column: KBIE_12_1973862.nxml--Name_3
Genes (20): PDE5A REN PLAU SRC RBP4 PRKACA PCK1 VDR ZAP70 RARG STAT1 PIK3CG SELE XIAP TTR THRB RAC1 PSAP PARP1 RXRA
